Paper: PMC7870974
Source: Rummagene, which extracts columns of genes from supplementary tables. Genes are given as human symbols even where the study used another organism, and not in the table's order.

Column: 41598_2021_82910_MOESM2_ESM.xlsx-Table_S2-Table_S2_The_GRs_predicted_by_Signature-QBiC_method_for_all_582_TFs_across_47_mutational_signatures; 41598_2021_82910_MOESM2_ESM.xlsx-Table_S3-Table_S3_The_LRs_predicted_by_Signature-QBiC_method_for_all_582_TFs_across_47_mutational_signatures; 41598_2021_82910_MOESM2_ESM.xlsx-Table_S4-Table_S4_Detailed_information_of_each_TF; 41598_2021_82910_MOESM2_ESM.xlsx-Table_S10-Table_S10_P-values_corresponding_to_GRs_in_Table_S2; 41598_2021_82910_MOESM2_ESM.xlsx-Table_S11-Table_S11_P-values_corresponding_to_LRs_in_Table_S3
Caption: Table **S1**  Supplementary Tables
Genes (582): ALX1, ALX3, ALX4, ANHX, AR, ARID3A, ARID3B, ARID3C, ARID5A, ARID5B, ARNT, ARNT2, ARX, ASCL1, ASCL2, ASCL3, ASCL4, ASCL5, ATF1, ATF2, ATF3, ATOH1, ATOH7, BARHL1, BARHL2, BARX1, BARX2, BHLHA15, BHLHE22, BHLHE23, BHLHE40, BHLHE41, BMAL1, BMAL2, BSX, CCDC169-SOHLH2, CDX1, CDX2, CDX4, CEBPA, CEBPB, CEBPD, CEBPE, CEBPG, CLOCK, CREB1, CREB5, CREM, CRX, CXXC1, DBP, DBX1, DBX2, DLX1, DLX2, DLX3, DLX4, DLX5, DLX6, DMBX1, DMRT1, DMRT2, DMRT3, DMRTA2, DMRTC2, DNMT1, DRGX, E2F1, E2F2, E2F3, E2F4, E2F5, EGR1, EGR2, EGR3, EGR4, EHF, ELF1, ELF2, ELF3, ELF4, ELF5, ELK1, ELK3, ELK4, EMX1, EMX2, EN1, EN2, EOMES, ERF, ERG, ESR1, ESR2, ESRRA, ESRRB, ESRRG, ESX1, ETS1, ETS2, ETV1, ETV2, ETV3, ETV3L, ETV4, ETV5, ETV6, ETV7, EVX1, EVX2, FERD3L, FEV, FIGLA, FLI1, FOS, FOSB, FOSL1, FOSL2, FOXA1, FOXA2, FOXA3, FOXB1, FOXC1, FOXC2, FOXD3, FOXE1, FOXG1, FOXJ1, FOXJ2, FOXJ3, FOXK1, FOXK2, FOXL1, FOXL2, FOXM1, FOXN1, FOXN2, FOXN3, FOXN4, FOXO1, FOXO3, FOXO4, FOXO6, FOXP1, FOXP2, FOXP3, FOXP4, FOXS1, GABPA, GATA1, GATA2, GATA3, GATA4, GATA5, GATA6, GBX1, GBX2, GCM1, GCM2, GFI1, GFI1B, GLI1, GLI2, GLI3, GLIS3, GMEB1, GMEB2, GSC, GSC2, GSX1, GSX2, HAND2, HBP1, HELT, HES1, HES2, HES3, HES4, HES5, HES7, HESX1, HEY1, HEY2, HEYL, HHEX, HIC2, HLF, HLX, HMBOX1, HMG20B, HMGA1, HMGA2, HMX1, HMX2, HMX3, HNF1A, HNF1B, HNF4A, HNF4G, HOXA1, HOXA10, HOXA11, HOXA13, HOXA2, HOXA3, HOXA4, HOXA5, HOXA6, HOXA7, HOXA9, HOXB1, HOXB13, HOXB2, HOXB3, HOXB4, HOXB5, HOXB6, HOXB7, HOXB8, HOXB9, HOXC10, HOXC11, HOXC12, HOXC13, HOXC4, HOXC5, HOXC6, HOXC8, HOXC9, HOXD1, HOXD10, HOXD11, HOXD12, HOXD13, HOXD3, HOXD4, HOXD8, HOXD9, HSF2, IRF1, IRF2, IRF3, IRF4, IRF5, IRF6, IRF8, IRF9, IRX1, IRX2, IRX3, IRX4, IRX5, IRX6, ISX, JDP2, KDM2B, KLF1, KLF12, KLF13, KLF14, KLF2, KLF3, KLF4, KLF5, KLF6, KLF7, KLF8, KLF9, KMT2A, LBX1, LBX2, LCOR, LEF1, LHX1, LHX2, LHX3, LHX4, LHX5, LHX6, LHX8, LHX9, LIN54, LMX1A, LMX1B, LYL1, MAFF, MAFG, MAFK, MAX, MECP2, MEIS1, MEIS2, MEIS3, MEOX1, MEOX2, MITF, MLX, MLXIP, MLXIPL, MNX1, MSC, MSX1, MSX2, MXD1, MXD3, MXD4, MXI1, MYB, MYBL1, MYBL2, MYC, MYCL, MYCN, MYF5, MYF6, MYOD1, MYOG, MYPOP, MYRF, MYT1L, MZF1, NAIF1, NANOG, NANOGP8, NEUROD1, NEUROD2, NEUROD4, NEUROD6, NEUROG1, NEUROG2, NEUROG3, NFAT5, NFATC1, NFATC2, NFATC3, NFATC4, NFIL3, NFKB1, NFKB2, NKX1-1, NKX1-2, NKX2-1, NKX2-2, NKX2-3, NKX2-4, NKX2-5, NKX2-6, NKX2-8, NKX3-1, NKX3-2, NKX6-1, NKX6-2, NKX6-3, NOBOX, NOTO, NPAS2, NR1H4, NR2C1, NR2C2, NR2E1, NR2E3, NR2F1, NR2F2, NR2F6, NR3C1, NR3C2, NR4A1, NR4A2, NR4A3, NR5A1, NR5A2, OLIG1, OLIG2, OLIG3, ONECUT1, ONECUT2, ONECUT3, OSR1, OSR2, OTP, OTX1, OTX2, OVOL1, OVOL2, PAX2, PAX3, PAX4, PAX5, PAX6, PAX7, PAX8, PBX1, PBX2, PBX3, PBX4, PDX1, PGR, PHOX2A, PHOX2B, PITX1, PITX2, PITX3, PKNOX1, PKNOX2, PLAGL1, POU1F1, POU2F1, POU2F2, POU2F3, POU3F1, POU3F2, POU3F3, POU3F4, POU4F1, POU4F2, POU4F3, POU5F1, POU5F1B, POU6F1, POU6F2, PROP1, PRRX1, PRRX2, PTF1A, RARA, RARB, RARG, RAX, RAX2, RBPJ, REL, RELA, RELB, RFX1, RFX2, RFX3, RFX4, RFX5, RFX6, RFX7, RORA, RORB, RORC, RUNX1, RUNX2, RUNX3, RXRA, RXRB, RXRG, SCX, SHOX, SHOX2, SIX1, SIX2, SIX3, SIX4, SIX5, SIX6, SMAD3, SNAI1, SNAI2, SNAI3, SOHLH2, SOX1, SOX10, SOX11, SOX12, SOX13, SOX14, SOX15, SOX17, SOX18, SOX2, SOX21, SOX3, SOX30, SOX4, SOX5, SOX6, SOX7, SOX8, SOX9, SP1, SP100, SP2, SP3, SP4, SP5, SP6, SP7, SP8, SP9, SPDEF, SPI1, SPIB, SPIC, SREBF1, SREBF2, SRF, SRY, ST18, STAT3, TAL1, TAL2, TBP, TBPL2, TBR1, TBX1, TBX18, TBX2, TBX20, TBX21, TBX3, TBX4, TBX5, TCF12, TCF15, TCF21, TCF23, TCF3, TCF4, TCF7, TCF7L1, TCF7L2, TCFL5, TEF, TERF2, TET1, TFAP2A, TFAP2B, TFAP2C, TFAP2D, TFAP2E, TFAP4, TFE3, TFEB, TFEC, TGIF1, TGIF2, TGIF2LX, TGIF2LY, TWIST1, TWIST2, UNCX, USF1, USF2, VAX1, VAX2, VENTX, VSX1, VSX2, WT1, XBP1, YBX1, YBX2, YBX3, ZBTB1, ZBTB12, ZBTB14, ZBTB3, ZBTB7B, ZFHX2, ZFHX3, ZFX, ZFY, ZHX1, ZIC1, ZIC2, ZIC3, ZIC4, ZIC5, ZNF148, ZNF200, ZNF202, ZNF24, ZNF263, ZNF281, ZNF35, ZNF655, ZNF691, ZNF740, ZNF8
